Paper: PMC10786692
Gene lists read by software from the paper's tables and supplementary files (Rummagene). Names were converted to human gene symbols, whatever the organism studied; row order is not kept.

Column: jci-134-175369-s115.pdf-0-NKG2D
Genes (7): CD4 CD8A IL7R NCAM1 NT5E PTPRC SELL

Column: jci-134-175369-s115.pdf-1-NKp46
Genes (6): CD4 CD69 CD8A NCAM1 NCR3 PTPRC

Column: jci-134-175369-s115.pdf-2-Unnamed_0
Genes (9): CCR7 CD27 CD4 CD8A KLRC1 NCAM1 PTPRC SELL TIGIT

Column: jci-134-175369-s115.pdf-3-Unnamed_0
Genes (16): B3GAT1 CD14 CD19 CD27 CD274 CD38 CD4 CD8A CTLA4 FAS HLA-E ICOS NCAM1 PTPRC PVR SELL

Column: jci-134-175369-s115.pdf-4-Unnamed_0
Genes (8): B3GAT1 CD38 CD69 CD8A KLRC1 NCAM1 PTPRC TIGIT

Column: jci-134-175369-s115.pdf-12-AURKA
Genes (6): NR1H2 POLD2 POLD3 POLD4 POLE PTEN

Column: jci-134-175369-s115.pdf-12-CDK12
Genes (5): H2AX RNF168 SETMAR XRCC5 XRCC6

Column: jci-134-175369-s115.pdf-12-Unnamed_0; jci-134-175369-s115.pdf-13-Unnamed_0
Genes (16): BARD1 BRCA1 BRCA2 BRIP1 DCLRE1C EXO1 GEN1 PARP2 RAD51AP1 RAD51B RAD51C RAD51D RAD54B RAD54L XRCC3 XRCC4

Column: jci-134-175369-s115.pdf-12-MLH1; jci-134-175369-s115.pdf-13-MLH1
Genes (11): BRAF CCND1 HRAS KRAS MLH3 MSH2 MSH3 MSH6 NRAS PMS2 RECQL

Column: jci-134-175369-s115.pdf-13-AURKA
Genes (15): FBXW7 FOXA1 FOXP1 GNAS GPI HSD3B1 IDH1 IDH2 JAK3 NR1H2 POLD2 POLD3 POLD4 POLE PTEN

Column: jci-134-175369-s115.pdf-13-CDK12
Genes (14): H2AX KMT2C KMT2D MACROD2 MED12 MET NCOA2 NFE2L2 NKX3-1 NOTCH1 RNF168 SETMAR XRCC5 XRCC6
